Source: Rummagene, which extracts columns of genes from supplementary tables. Genes are given as human symbols even where the study used another organism, and not in the table's order.

Genes (16): CAV1, TGFBI, VIM, TRIM22, LHFPL2, TOP2A, CASP1, TGFB1, TLR2, TIMP1, LAPTM5, TYROBP, TNFAIP8, TMSB10, CASP4, TREM2
Column: medi-100-e24257.nxml--GENE
Caption: the Coexpedia database. We identified 108 genes co-expressed with IFI16 (Fig. 7A and Table **2**)  Co-expression gene list of IFI16 (COEXPEDIA)GMFGGBP2FYBFXYD5FKBP11FCGR2AFCGR1BFCER1GEVI2BENTPD1EMP3ELF4HCKGZMAGPR65

Genes (16): CD84, CEP170, RECQL, RNASE6, DOCK2, CTSS, CORO1A, CD14, CD53, CXCR4, CAV2, CD86, CCR5, CD163, CLEC2B, CSTA
Column: medi-100-e24257.nxml--Unnamed_1

Genes (16): ITGB2, IL10RA, LAIR1, IFNAR2, IGSF6, HCLS1, IFNGR1, ISG20, ITGA4, KIAA0930, LAMA4, RCN1, HLA-DRA, HLA-DQB1, RHOH, HLA-DMA
Column: medi-100-e24257.nxml--Unnamed_2

Genes (15): NCKAP1L, MS4A6A, MNDA, MARCKS, LCP2, NNMT, C1QB, PSMB10, MSR1, C3, PLXNC1, CAPZA1, MYOF, OLFML2B, PLEK
Column: medi-100-e24257.nxml--Unnamed_3

Genes (15): LIMS1, PSMB8, LILRB2, PYCARD, LST1, PYGL, RAB27A, LY96, RAB31, PTPRC, LY86, LYN, LOXL2, RAC2, RASSF2
Column: medi-100-e24257.nxml--Unnamed_4

Genes (15): TAGLN2, SLAMF8, ARPC5, BIRC3, ADGRE2, ALOX5, SLA, ARHGDIB, BID, ARL4C, SAMSN1, SLC1A3, C1QA, ARPC1B, ADA
Column: medi-100-e24257.nxml--Unnamed_5

Genes (14): EVI2B, FCER1G, GMFG, FKBP11, GZMA, FXYD5, GPR65, HCK, ELF4, ENTPD1, FCGR2A, FYB1, EMP3, GBP2
Column: medi-100-e24257.nxml--Unnamed_6

Paper: PMC7793379
